Source: Rummagene, which extracts columns of genes from supplementary tables. Genes are given as human symbols even where the study used another organism, and not in the table's order.

Genes (1542): WHRN ADH1A ATP5MK SETD6 C4orf33 ALG2 TNNI1 ARB2A PIWIL4 TMEM158 AP5Z1 GPR12 DDX21 SLC25A16 KLC1 SH3RF1 MTF2 NPR2 ABCB1 DMAC1 NES HERC5 ZNF695 STAG2 VTI1A PPIP5K1 ZNF776 ACOT11 GLRX3 IBA57 TMED6 TEX10 STRADA ENTPD5 BTBD8 DLAT OIP5 EXOSC3 RAVER2 PPP2R5E ADAP2 FZD4 SIPA1L3 CCDC138 ERCC6L2 HESX1 COMMD8 TRIM25 RPL39 PRMT3 FBXL3 KMT2D FAM169A TSC1 ROBO2 SELENOS PCGF2 PHF20L1 GPM6B PHTF1 FZD2 ME3 NPIPB11 PIERCE2 ARHGAP36 TAS2R9 ZNF438 SLC26A4 ZNF512 GABPB1 TRIQK RPUSD4 SGPP2 PLD1 ZBTB44 SEMA5A ECPAS ANKRD30A TMEM167A PAG1 PGGT1B ZNF506 APIP HNRNPA1L2 RORB SEC16A ZFP14 ASB18 MYH9 PPARD INO80 CNTNAP1 DECR1 NRBP1 SLC9A1 SHISAL2B NUBPL CDKL4 EGR2 CENPC PLPP1 FRMD4A SENP8 EIF4ENIF1 TYW3 ATF7IP WDR59 ZMYM5 SSB KRABD2 MRPL46 CYP2U1 UVSSA SLC16A14 CADM2 WDR41 VCL LHX8 MCTS1 MTG1 MBNL1 AGER ZNF277 CYP20A1 COLGALT2 ZNF189 KAZN BDNF ARMC8 PCNT NIN CCNG1 AHDC1 SH2B3 ZBTB7B MARCHF1 IGF2R TRMT6 LACC1 FBXL17 OSR2 SLC23A1 ATN1 GTF2H5 MRPL33 MRPS25 NPIPB9 PRIM2 MCF2L ALPK1 ARHGAP31 DDX18 LAMTOR5 LRRC8D CAPZB MYO5A TOLLIP KYAT3 NBN CBFB EPHA3 ARL1 BST1 SPECC1 ZNF568 DNMT3A DYNC1I1 SUGCT PSMC3IP SNRNP48 ANKAR SLC7A2 NME1-NME2 CCDC110 IMPG2 CD207 ARHGAP24 POLR3F ZRANB3 IGFBP4 SPATA2 ETS1 IFNGR1 PPIC ITPRID2 CIITA CPSF1 RAB28 CALU BMP3 ZNF573 SV2B ATXN1L BLOC1S3 PLPP6 PPP2R2B PCOLCE2 FDXR NUTM2G NSUN6 MTFR2 RABGAP1L RAB30 NPR3 GPR63 PHLDA1 DMC1 NPRL3 BPNT2 PPP6C PPP1R3F PLEKHG1 MPHOSPH10 CCDC92 OAZ2 NAA50 QTGAL FBXO38 DOCK11 CPA2 RPRD1A TMEM150C TOMM20L NECAB1 AFF2 PIGK ANOS1 ACAP2 SLC2A11 TRRAP TBL1XR1 MED17 ELOVL5 C8orf34 RIMS1 SYT15 MED10 M1AP TMEM9B FXN POMZP3 IPPK RABL3 VPS4B SLC9B1 ZNF540 POLR1F CRLS1 ZNF888 FRMPD1 HMBS TGOLN2 AHNAK2 DRP2 ZNF202 LARGE1 FAM114A2 CD37 CARF ZNF510 ZNF675 TRIM3 ZFP82 TMEM232 VCPKMT PPP1R10 DDX42 TLNRD1 NOMO2 LONRF3 ZCCHC24 SNRPF FANCI NDEL1 EMC7 MEIS2 PAX1 NFX1 PIGA NPAS3 LRRC71 DCAF10 NKX6-1 ITFG1 SLC4A8 SLC25A37 DCDC1 BNIP2 AP3S2 TCERG1 GIT2 ZNF431 RNF44 TBC1D30 DNTTIP2 RIOK2 MAPK1IP1L SLC71A2 FRMD4B PCDH19 PLCL2 TUBGCP5 MXRA5 BICRAL KIAA1328 ERGIC2 NUDT12 SF3B6 DNAJC19 OARD1 ZNF570 GPX2 AIMP1 EIF4G2 COX7B SNRNP27 OSTM1 DCP2 ZSCAN12 HNRNPA1 TTC39C ADAM11 TRAPPC2 GAL3ST4 B3GAT3 PCDHB12 SLC66A3 TP53INP2 SLC7A7 IER3IP1 YPEL4 TCHP SNRPG N4BP2L2 DPM3 CEP41 RASSF3 TYRP1 JMJD7 THAP12 DIO1 DNAJB11 TMEM128 NKX2-4 GSDMB NR2F2 MNAT1 CDK19 SNX24 ZNF749 TRIM17 GPN1 PSMC5 LAMC1 FAM227B MICU2 UGCG UBE2Q2 RAB5IF TAF2 CYTL1 ETFRF1 DDX59 MCOLN1 AKTIP ZNF567 SPARC ATOH7 MTDH PARPBP PTP4A2 SIPA1L1 CEP70 CDKN1C SS18L1 PAK5 BYSL DUSP11 PITPNM2 ZNF880 TBL1X PEG3 TWF1 CLVS2 YOD1 BBS1 CA10 ITGB3 ACOT7 CGN LIN28A ANKFY1 OCRL PDE8B WARS2 MYO16 ACRV1 TMEM200C TTC7A CHST8 GPALPP1 FEM1B CAMK2D CYRIB ANAPC2 LYSMD2 SH3GL1 COMMD10 GSTO2 FCF1 GARIN2 TNNT2 UTP15 FUT4 DEPP1 ATP6V0A1 ADIPOR2 MGAM FANCL NFYB CHD1L EEIG1 C1orf53 VPS36 ARF3 C11orf58 ADAM21 ANKRD13C KDELR2 PPP1R12C TDG EPDR1 SPTSSA GCNA MAB21L2 USP8 PRKCE MAGI2 ITGA6 TIMM21 FAM241B STARD9 MGMT KIAA0586 HCCS DUSP3 C17orf67 FAM229A FAM124A FBXO15 RGPD2 GPX7 IGDCC4 DSEL RCN1 PSMD1 TIPRL C8orf58 PJA2 CCDC30 PRDM4 FBXL5 PBX1 GID4 KDM6B MTCL1 KDM2A SLITRK2 CDC14B RNF150 ZNF415 MOV10 NODAL PLPPR4 U2SURP FOSB KIAA0825 U2AF1 SIX1 B3GALT1 PLCE1 CFAP96 PLXNA3 BCL11A TAF9B PI15 DMRTA2 CEP57 HLF ZNF791 DNAH14 ENOX2 IMPA1 MTCL2 ADAMTS6 RHOBTB1 RUBCN POT1 TMEM185A EBF2 PPP1R13B ISG20 TBCA RTTN ZNF462 MTBP IL12A SYN3 NKX3-1 CCSER1 DMPK DMAP1 TRAPPC13 EGFR DDHD2 H3C13 NOAZFP ARRDC3 DERA FANCC FAM13A NOP58 TSHZ2 FAM185A CALCB NFIL3 MTHFD1L DOP1A RAB41 EIF5AL1 RAI1 TSSK3 SLF2 KLHL20 GUCY1A1 MEF2D POLE TECPR2 PGBD4 SLC6A15 CRYGS GOLGA8H RIPK1 GP1BA CFAP54 DNAH12 MAST1 NOM1 AGA TMEM242 FGF12 RPL28 TAF1A RGS2 TMEM91 KBTBD8 TASOR2 ZNF610 ZNF121 CDK5RAP2 MISFA SPRY1 CCNL2 WHAMM SLC35D1 NUDT21 ZGRF1 HRC PRKAA1 OXCT1 SLTM ZNF223 SLK GTF3C6 ITGA9 PBRM1 SLC25A18 N4BP2L1 EGLN3 APLP2 GGNBP2 ZNF81 CEPT1 ERCC5 CALCRL KIFBP ZNF681 MIX23 FLNC FBXO3 SNIP1 FBXO43 MTMR9 SEL1L ING2 TTC27 PTGFRN MORC3 HECW1 SRP54 ATG14 ATG4C ATP5MGL ATP1A1 PRIMA1 GPR75-ASB3 CDK17 NPAT PIEZO1 ALDH3B1 POLK CCDC71L SLC10A1 ZIC3 CADM4 TAPT1 AHCYL2 MMD AARSD1 PDP2 ZNF772 WASHC2A ZNF737 ARHGEF3 SLC26A2 NELFCD EPB41L4B FAHD2B DYNC2I1 CLIC4 PABIR1 DGKB ITGAV HIVEP3 E2F6 TRIM13 MARCHF11 GUCY1A2 ZNF592 C11orf68 LARP1 VAMP2 IFT70A ZNF699 ZNF484 ZDHHC11B KIT CDYL CCDC148 MFF ABCC5 ZNF527 SAFB NOB1 CEMIP2 SLC6A8 ATAT1 CHM SYNM ARL5A ACTR3B PARP2 DCAF8 SENP1 EIF4G3 ZNF365 CACUL1 ZBTB34 POLG2 STXBP5L NBPF14 CASP2 RAB24 HAND1 ZIC4 DDX39B LVRN PLEKHA8 ZNF41 MRPS30 UBE2J1 SH3PXD2A SLC25A12 ASAP2 SMYD3 EIF5A2 SLC12A7 GNAO1 ZNF638 RNF138 SIM2 COL13A1 RNF13 PRB4 LRRC37A3 ARHGAP29 LSM3 MPDZ DLGAP4 PALLD ZNF93 RPA1 TNFAIP8 AMOTL2 THBS2 TSPAN5 ZNF800 SVIP ZNF146 ADGRA3 CDKL3 COMMD7 NUDT7 CABIN1 DHRS13 RGS22 SCUBE1 EDEM1 VPS53 MSL3 UBE2R2 MKNK1 NCOA5 RBM48 ZNF528 RSPH3 ZNF829 SAMD3 PKIB ZNF765 CHCHD7 WEE2 PTER JPH1 ZFAND1 NUFIP1 TSACC CTSL PITPNM3 MCCC1 PIBF1 KLHL9 GEN1 LPXN SPRY4 PLPP3 KCTD9 LAMA3 ANGEL2 MTLN C2CD2 GAB2 EML5 SRPX2 PSKH1 EIF2A CCDC125 KIAA1549L FAM133A RNF19A PRCD RSAD2 ALDH5A1 MAP6 CFAP300 NOMO1 FARSB ABRAXAS1 CHN1 OGFRL1 CLIC2 SULT4A1 SGPL1 PRIMPOL TRPC5 MSH3 ZRSR2 PIGW GGCX HNRNPH1 CEACAM1 DMRTA1 BSCL2 EFTUD2 RPIA ANKRD45 AMOT SLC11A2 SZRD1 ILF3 HECW2 ALG11 CTPS1 SLC45A4 PCBP3 BTN2A1 ZNF799 SGPP1 ZNF347 N4BP2 PTPRE MAP4K4 THSD7B PKD1 CAPN14 CLIP1 STMND1 RSRC2 SSH1 HAUS6 SPATA13 ALPK2 UCP2 MRS2 PGM2L1 SCN3B RRN3 TMEM220 PREPL HMG20A TSPYL2 MPHOSPH6 ABHD17A SGSH C1QL1 TVP23B SUPT6H SBNO1 SDHC PHLPP2 GPATCH4 UXS1 TUSC3 FAM184B TMEM33 LTBP1 MAP2K4 CCDC149 DYNC1LI2 GOLM1 GRIN2C ZBTB11 RESF1 MICOS10 ANKS1B TCF4 USP6NL KIAA1671 C15orf61 MRPL42 DNAH10 MAPK4 ADO MORF4L1 ADAM9 RRP15 FRMD3 ZCCHC14 BCDIN3D LAMP2 IKZF2 TOB2 DLGAP1 TEX14 SP3 ZNF280C SKA3 NACC2 LAMA1 MDN1 NOMO3 PNN LRRN1 ARID3B PTGR2 EGFL8 MSI1 CEP57L1 PAPPA2 CCN6 CSNK1G3 SEMA4G SEMA3D DYNC1LI1 PTPRM WDFY2 CDH6 INO80C MED21 RFK PPP1R37 POM121C MYO10 XYLB WNT8B LRRC34 SLC6A9 PEX5 PDE4B NASP SERINC3 NVL ZNF709 NAA60 TPPP YPEL5 GANC ZKSCAN7 MRPL15 TRMT10A PCYT1A SYT2 POM121 CCNC PRKN LRRC58 USP38 NEMP2 RTN1 PUDP RAD18 ZNF503 TACC2 CACNA1H EPHB1 MANBAL ALKBH6 PTPN13 ORC5 NBPF9 PPP1R3B ABCB6 TEX2 GNA12 RHCG ILK RPGR SOS2 MAPK9 POC5 DYNLT3 GMFB LZTFL1 CRACD C6orf120 ZBED8 TOMM20 TAF13 ATP6V1B2 RARB RGMA PPP4R2 COL3A1 ZZZ3 INVS PCDH12 CDK11B CEP104 HIVEP2 NIPAL1 RAG1 MTSS1 TMED5 EPB41L3 RSAD1 LDLRAD4 ANKRD42 ZNF490 TRMU UFC1 EDA HCN1 RPS17 STEAP3 E2F5 IRF9 KCNQ3 MYH3 BTG2 GOPC BTN3A3 UNC5CL ISL1 NNAT LHFPL4 NEMP1 ST3GAL6 RBFOX1 ERO1B RAD51C PPP1R3D FAAH2 NAP1L5 TMEM50B ANKH TMTC3 APCDD1 SEC24D UTP4 BTBD18 DLD SLC25A30 HPS5 SERPINB1 FHL2 MAPT PTEN SYCP3 NFIC CYBRD1 SPHK2 MIOS NKAPD1 SCEL NOC3L SPIN1 FAM9C RPL9 IMPACT CTNNA3 ACYP2 KIF5A SCLT1 MAST2 CNTNAP3 STX3 OTULINL CCAR1 GPX8 RELN ARMH1 UPF3A GLRA2 ENGASE ZNF655 CLCN6 TMEM167B GUSB ACTMAP CRY1 MEGF9 TPM1 RBPJ DRC9 RASSF8 EIF2S3 SOHLH2 EEFSEC ZNF616 LUZP1 ZNF354A USP36 B3GAT2 GFM1 ZNF100 ARFIP1 PARL GSK3A TMSB15A UBE2F SUPV3L1 ZNF846 LIPA TAS2R5 RMDN3 UBAP2L ZCRB1 RLIM DYNLL2 TEF CCDC198 BBIP1 DKC1 NAP1L1 TSPAN11 CAMTA2 COL27A1 HSPB1 PBX3 GOLGA1 SLC75A1 CNOT7 DIAPH2 GLRA1 TTYH2 RBM17 ZMAT4 PDCD10 THRSP SYNPO2 ETAA1 PAAF1 TIMCC ELP4 ATP10D TEX9 PTP4A3 ST3GAL3 KDM3A ANGPT1 TPP1 AGO4 MAN2B2 AMDHD1 DTNB REPS1 OTUD3 NXPE3 NOP16 KMO POLE2 SPRYD7 TRIM54 PER1 RIPOR1 RBMS3 PPP1CC MROH1 FAM120A FAF1 IQCB1 FGF14 LRIG3 RGPD3 SCIMP CDC14A MIS18BP1 EXTL2 VSTM2A SAFB2 SHISA2 COMMD6 GRID2 PTK2B CMIP RNF2 GOSR2 RPS6KL1 SETD1B SDF4 KIZ SLC24A1 ZNF786 ZNF460 SNCA DOCK10 HAT1 ETFBKMT CLEC5A TMPRSS12 TMX4 APBB3 RHOA ZDHHC20 GATA2 CAV3 METAP2 DNAJC5G ARHGAP10 DNAJC7 CC2D2B CHKA GPR173 GPSM1 ZNF536 GCSH THAP2 WNK4 CHMP2B GHRL RPL34 ESRP2 SLC25A13 VLDLR WBP4 PLIN3 PLAAT1 NT5C3A ANKRD13D RSL24D1 ACTR10 RBM45 CADM1 ADGRB3 EIF3CL ATP11B ZNF707 HMGB3 GLG1 LPCAT4 GOLGA6L4 CYLD SEC61G LHFPL2 PARP4 RAB18 DYNC2H1 RIF1 PML PRICKLE2 GPC6 ZDHHC15 GABPA SLC12A1 UGDH LINGO2 VSNL1 AIFM1 NSF CNOT2 LONRF1 LRRC46 PYROXD1 ENTPD1 LYN CNNM2 AHNAK MYO1B ICA1 SEC11A TTC9 NBPF15 PPCS SPART CCDC7 ACADSB LARP7 EIF3H JUN ACSL6 ZC3H15 RAB2A IQCH TBL3 PMPCB SPRED1 SOAT1 ZNF14 CENPQ RLIG1 SRL TEX30 KGD4 CFAP36 ADAMTS1 NUDT4 RAD54B UTS2B TBC1D20 UGT3A2 C1QTNF3 ZNF816 WDR36 ZNF558 LRRC3B PDGFC MYH15 SPMIP3 TTC17 NALCN SRP68 YTHDF1 MAPK6 DNTTIP1 RIPPLY2 NEK6 EFCAB10 EED OPN1SW RNF139 CRIPT ZNF670 PPP1R2 ZNF175 SUN1 SHLD2 ATP6V1G2 PKNOX2 ARMCX5 B3GALT4 MBNL2 NDUFB3 ST13 EPS15L1 UQCC3 IL13RA1 FKBP7 EZH2 PSMD11 CHERP GON4L BRPF3 TTPAL METTL21A C20orf144 UBR4 LENG8 BCAR3 CHSY3 ACOX2 NCLN WASHC5 ZNF182 PTPN14 ODR4 NHSL1 DMGDH ZNF606 YPEL2 DUSP28 C3orf52 GABRB2 SOWAHA TRPM3 ZNF562 SPPL2A KATNAL1 FAM110B ZNF836 NUDCD1 PRSS12 PI4K2B CLEC16A TFB1M SARNP CASC3 WDR89 SLC25A44 DNAJC28 KRR1 FRMPD2 AMMECR1 RBM28 POLR3K APOOL ERI1 MINAR1 PTGES3L CMBL TRAPPC1 NRF1 DAB2IP SPDL1 PPM1H PEA15 SF1 HOXC8 C1orf159 DZIP1 NR3C1 C4orf46 LGI1 RHEB JKAMP RBM44 PHYKPL ZNF136 ALG6 NRAS SHISA6 DOCK9 TRUB1 PHYH PRKG2 ZHX2 NDUFC2 PABPN1 HBEGF GSE1 HIKESHI HNRNPH2 NADK2 MAGOHB ARHGEF7 DDX27 CHPT1 RGL1 CSTB IDH3A NECTIN3 STT3B SLC30A6 CACFD1 HSPBAP1 E2F8 TMEM263 FRMD7 LRRC17 PELO NBPF20 RIMBP2 RALYL ZNF740 NEDD4L SLC35F1 POPDC1 APLF MYCBP NT5E ITGB1BP2 ZSCAN9 SHOC2 HEXD TPRG1L GFPT2 LAMB1 CSMD2 GRM4 ACSBG1 WDR88 LDB3 NUMBL COPS5 ZFYVE21 CNKSR3 DGCR6L FZD6 ADAM32 RAB40A EOGT MCFD2 RBFOX2 CHTF18 DLX5 METTL8 DDX10 CHST15 ISOC2 FN3K NOPCHAP1 SAMM50 DCUN1D3 CORO1C SSBP3 C6orf58 KCNQ5 FLRT3 PUS10 MTRR IGSF9 GPRC5C WDR33 SSPN ZNF20 BCL2L2 NLK TNFRSF21 GIN1 PIH1D2 NAGK ALMS1 TGFA DYNC1H1 SCN1B SPAST TBC1D25 LYRM9 ADAMTS4 ATXN2L TBC1D12 CAP2 BCL2L14 NRP2 MBD3 FBXO4 CNTF TMPRSS11D POU3F1 UBA3 ARHGEF1 BICD1 NR4A3 TMEM163 KIF1A ZNF613 CFAP410 BRD8 COL17A1 EYA1 RIGI TSPYL6 ARHGEF28 KCTD10 ADRA1A TMEM65 SMAP1 LEO1 ZNF618 TMC3 ING1 STON2 KHDRBS3 NKIRAS1 CEP162 SATB2 SRSF5 ELL2 CEP120 SAT1 GPAM RPLP1 MEX3C ZNF155 SLIRP DGKG CLCN3 ZCCHC10 HACE1 EPM2A IFT74 IL17RD TMEM41A GNPNAT1 TRAPPC11 SCYL3 MRC2 ABHD16A RNF6 MAP3K9 ARFGEF2 ZNF850 TTPA PIGN BCL2L2-PABPN1 TXNRD2 RPRM CDC40 ATG12 ARHGAP9 INKA2 ERRFI1 EPB41L4A SLC22A5 SLC12A4 DCUN1D2 CEP170 EIF4E2 CBLL1 SPSB2 ATRNL1 CENATAC KLF4
Column: LSA-2019-00332_Table_S1_Table_12.xls-DCX-KD_LIS1-KD_DEGs-LIS1-KD

Genes (145): IER2 MYO9B RPL18A PKN1 ARMC6 KEAP1 STK11 SYCE2 ISYNA1 ARHGEF18 SGTA HMG20B NCLN CARM1 AP3D1 DNASE2 SLC25A42 PGPEP1 RPS15 SLC27A1 WDR18 BRME1 ARID3A FARSA SIN3B SAMD1 ZNF554 CCDC124 RAD23A TMEM259 PSPN PTPRS DHPS AP1M1 PIAS4 TMED1 AKAP8L COLGALT1 CSNK1G2 ASF1B CDC37 LMNB2 ZNF440 SUGP2 RNASEH2A MAU2 CNN2 ZNF653 YJU2B UBA52 UBL5 TMEM38A SAFB2 ABHD17A MFSD12 DPP9 FKBP8 PLIN3 GAMT EIF3G DOT1L BTBD2 LDLR TIPE1 MKNK2 RPS28 UQCR11 NACC1 POLR2E HAUS8 GNA11 GTPBP3 DNAJB1 TIMM44 CACTIN HOOK2 LPAR2 CC2D1A MLLT1 DAZAP1 DNMT1 SF3A2 CLPP ZNF557 FSD1 ZSWIM4 TECR RAVER1 MVB12A HACL2 CHAF1A BSG GTF2F1 GADD45GIP1 ATCAY SYDE1 ZNF791 ZNF101 SLC44A2 BABAM1 UBXN6 PTBP1 STX10 KRI1 UPF1 ZNF846 C19orf25 LONP1 MAST1 ZNF506 ZNF333 OAZ1 QTRT1 GCDH SCAMP4 AKAP8 FZR1 DUS3L TMEM161A MBD3 ATG4D ELAVL1 SPPL2B NR2F6 EEF2 XAB2 RANBP3 ECSIT DOCK6 MAP2K2 DDA1 CALR PRKCSH MAP2K7 CHERP USE1 CDC34 TYK2 NFIC SPC24 SH3GL1 KCNN1 HSD11B1L PLIN5 DDX39A
Column: LSA-2019-00332_Table_S1_Table_12.xls-19p13_overlap_Rifatbegovic2018-DCX-KD__CHR19p13

Genes (56): ZNF559-ZNF177 NANOS3 SUGP2 CBARP SBNO2 ZNF564 NDUFA11 S1PR2 TUBB4A CLPP WDR83OS ALKBH7 SH3GL1 MIDN RFX2 BRD4 POLRMT DUS3L ABHD17A DDX39A WDR18 CELF5 R3HDM4 TRIP10 SLC25A41 MAP2K2 SAFB2 AMH FKBP8 DAPK3 MBD3 CAMSAP3 TIMM13 EFNA2 ADAMTS10 SGTA HCN2 CDKN2D REXO1 KDM4B CDC34 CTXN1 RAB11B PLPPR3 CSNK1G2 C19orf25 DCAF15 CD320 UQCR11 RPS28 TNFSF14 CACTIN PIP5K1C ATP5F1D ARRDC2 OLFM2
Column: LSA-2019-00332_Table_S1_Table_12.xls-19p13_overlap_Rifatbegovic2018-DTC__CHR19p13_Rifatbegovic_et_al_2018_reanalysed

Genes (18): CDC34 DDX39A C19orf25 SH3GL1 CSNK1G2 SAFB2 ABHD17A DUS3L CLPP MBD3 MAP2K2 SUGP2 WDR18 RPS28 UQCR11 FKBP8 CACTIN SGTA
Column: LSA-2019-00332_Table_S1_Table_12.xls-19p13_overlap_Rifatbegovic2018-DCX-KD_DTC__CHR19p13_overlap

Genes (717): TIPE1 PCID2 TMX2 ZNF318 ERMARD ZNF746 MRPL9 BTBD2 ANKUB1 PDCD7 MTOR BUD31 ADPGK SSR1 CHMP7 EXO5 AFG1L TMEM106B WASL RGS20 CARD8 IGIP PPTC7 MCUB SLC25A4 PYROXD1 POP1 E2F4 PPIA SLAIN2 ANAPC11 LSAMP BAZ2B COL19A1 APRT COPS7A SPDYA LRRC37B DKC1 KCNQ5 NAF1 ENO1 GAN SPRYD7 COL27A1 ZNF445 WEE1 BLTP2 ARHGAP20 COX6A1 ELAC2 PIP5K1A NDUFV2 FASTKD5 NFKB1 AGO2 COG2 RPL30 ESYT2 NOMO1 MTA2 RPSA GMPPA HDLBP EMC4 BUD23 UBE2C MTA1 FUT8 QTMAN SEC24C ETFA SNRPC FGF12 PSME1 PLCH2 ENO3 ZBED3 WDR73 DPH7 ALKBH1 NRBP1 RPL14 CAMK4 MYL5 IGFBP5 PA2G4 SIAH1 TRDMT1 ATAD3A RTCB TAS2R19 USP21 MED14 HSD17B7 INO80D RNFT2 DGCR6L OPRK1 MDN1 ATF7 PPHLN1 GSR KIF22 MAGED2 WSB1 ZCCHC17 COBLL1 TLK1 UBL5 KCTD2 HARS2 NME6 KRABD5 GLA NSUN2 RWDD2B ZFTA ANP32B JAZF1 KIAA1191 ARPC4 JMJD6 BRK1 RPS27 MTIF3 SNF8 PMS2 RSF1 PURA FANCG TRAPPC2 PRAG1 ELK4 OSBPL6 POLR1E SETMAR SEL1L IFT52 RIOK3 ALDH6A1 HILPDA ZRANB3 TLN2 ZNG1A MFNG TPGS2 KIF6 XRCC6 XPC EEA1 CKAP5 NRG4 ATP6V0E1 FAM117B SLC5A6 ERLIN2 PPIF CDC42SE2 EID2B PLCH1 MRPS21 ATP5F1A JTB LRRC7 KLHL7 ARHGAP29 ALDH1B1 SPSB1 MAP4K3 PTPRD ZNF493 PWP2 ATL1 PIP4K2B RHOU FASTKD4 UTP6 IVD PRXL2A NSUN3 ACLY CCDC102B UFSP2 IFTAP RALGAPB FHL1 MGMT RPS7 SLC16A4 EMP2 NFXL1 APMAP IMPG1 ENDOD1 UBE2B FUNDC2 COX10 GNA13 MYO6 HYCC2 EXOC6 MARK3 ZWINT RORA RBM7 ST6GALNAC5 BTG1 TSR1 APAF1 TRO TEX9 PEX6 COX7B RAD21 ANKRD13C POLH EPHA3 RPL7L1 LDAH C5orf22 MED27 PRKAA2 C2CD5 SESN3 PTAR1 PPOX MRPL58 SSH1 HSP90AB1 ACAA2 JADE1 ADAM32 APEX1 SHTN1 TRIM8 NUP88 NIP7 C11orf65 RNF25 EEIG2 EIF5B DEDD ADAT1 NOP56 AKR1A1 PSMA7 EXT1 AK9 FAM219B SYNE2 YPEL5 ARHGEF6 RACGAP1 M6PR MARF1 TMEM107 GINS2 TTI1 CDCA7L ATP5F1B CHD2 PFKM TTC9C CNTROB WWC1 NGDN ZFP36L1 PROX1 DDX55 PARK7 NPHP1 WDR83 BORCS6 HK2 RPL26 ZNF66 ERGIC1 TNKS ARID4A ILF2 CPLX2 CDS1 MYBL1 LRRC37A2 NELL2 LEPROT YJU2B ZNF251 KIF3A ZNF730 UFD1 GNPDA1 KCND3 MRPS15 IDS NUB1 RPL27A HNRNPH3 NDUFB8 ZNF395 NTHL1 SCML1 RSAD1 PFDN5 BCL2 ZC3H7A ARRDC1 IFFO2 TSFM ZNF202 PSME3 OPN3 DYNLT1 HEBP1 NONO FXR2 TP53BP2 DUSP22 BCS1L PTBP1 HYLS1 PSENEN TIMM50 NIF3L1 SYNJ1 HRC GINM1 PRPS1 ERLIN1 PCBP1 NOP14 HERC1 DHCR24 LARS2 ACAT1 RPS14 PHF20 TAP2 PAQR5 SELENOK NEXN ORC1 VASH2 ETV1 ABHD17B CPT2 SLC7A6 NUP205 MPDU1 SEC61G ACTR3B WDR5 RAD50 ARHGEF28 LEF1 ZBTB39 KIF20A ORMDL2 EIF1AD RETREG3 RPS26 PPM1A ATP8B2 FAHD2B SCD IRAK1BP1 CEP112 APOO TUBA1A RPL31 FH STXBP5 FGD6 ACTG1 CPT1A C1QBP HMGCL ASTE1 SLC35B1 MEIS1 ANKS1A STMP1 SPC24 CYB5R5 PRPF4 GLUD1 NDUFA2 CCNYL1 ZNF516 FNDC3A SMU1 TOMM22 DRC8 RUVBL1 GIT2 PCGF1 AKIRIN2 RPL13 LRRC8B RNASEH1 SERTAD2 COMMD9 RPL35A NXPE3 CELSR1 KLHDC10 NNT POLR1A CACHD1 DENND4A ERMP1 GNA12 SLC2A4 GEMIN5 TMPRSS11D DOCK7 PCDHAC2 RPS15A TOMM7 MYL12A ZNF333 ZNF776 NUTF2 PCDHB14 NCOA3 TCTN3 ADAMTS12 CDH2 WSB2 TMEM50A KIAA0408 PGM2L1 CLHC1 DRG1 LAMTOR5 DIP2C IFNAR1 LARP4 EIF4H DOCK5 CRYBA1 LHFPL3 MED12L ZC3H6 RNH1 MTARC1 RPL23 TOMM20 ZNF600 CEP126 B4GALT5 SUSD1 KPNA4 TADA2B MRM3 URB2 NDUFS3 POLR3K BCL2L13 PITRM1 SCAMP4 ZSCAN25 GALNT11 IRS2 BAG1 MMUT CHEK2 REV1 METTL17 KAT2B PTEN LGR4 POMT2 KPNA6 WDR17 PSMB4 UQCRC2 TOE1 NUBPL CLCC1 HEATR5B EARS2 UFC1 SCUBE1 KARS1 DACT1 ZNF652 UQCRQ IMP3 RPA1 C14orf119 SDHB COL25A1 GBP3 MEMO1 PPM1G DHX35 MTFMT ZFY SYT14 AREL1 HOXD8 SNRPA1 STK25 SATB1 ABCF1 MAP2K3 ZNF250 TTBK2 MRPS23 EEF1A1 UNC80 TFIP11 POLE TRA2A AK2 IDH2 SEC11C HMBOX1 ZNG1F MCFD2 ARL17B ZNF441 DENND5A PCYT1A ENTPD7 CDC6 ZIC3 ANXA2 SLX4IP TCF3 RUSC1 RPS4X PRDX3 SVIP CACNA2D1 HNF4G BCDIN3D NUP62 TMUB2 SEC63 NOP9 ERG28 ZNF200 RRAS2 C2CD3 DENND11 PLA2G12A COX7A2 DIS3L PRR7 HADH BTF3L4 DAZAP1 STAT2 GDE1 HPS4 SEC61A1 COQ9 CYLD CSTF2T SGCE BOLA3 HECA TFB1M ATP5PB GLE1 PGBD4 GART DPH5 DST PEX11A GUCD1 RUNDC1 CIPC RCCD1 MYO5A MGAT4C CHCHD3 TBC1D20 PNPLA8 ATG10 COLGALT1 FAM53C LCMT2 MPDZ ZNF45 RAB7A LYSMD3 LYSMD1 BRAF RPL39 NCOA4 NOA1 ESYT3 REXO2 CHGA GPI LPL PGGT1B PPM1F CHCHD4 IRAK4 CCSER2 MRPS18C BRD10 ANKRD36C TAPT1 ATMIN RPL17 ABITRAM TMBIM6 ACTR8 LPCAT1 RAB9A MED7 PHOX2B NHLRC3 POLR2J3 SLC36A1 FZD5 FAM185A MRPL54 CIAO1 ASB8 EFCAB13 CSRNP2 ZNF736 SEC23B EAPP STXBP5L IAH1 CDC73 ATAD5 CYREN TUBB DDHD2 SEMA7A RCC1L NEUROD1 TRAK1 CREB1 SKIC8 CACNA1H CDC25C LMAN2L MOSMO RAF1 TBL2 CRKL DDX46 ZNF557 ACSL1 RETSAT ARIH2 C14orf132 WDR76 TAS2R31 PPIB HSPA8 BACH1 SENP2 ARHGAP5 ZNF32 OS9 CCNI EIF4A3 C4orf33 POLD2 MICAL3 USP53 KDM3B PRDX1 GNL3 ZNF529 DDA1 ZNF572 NMNAT1 ZNF780B EPDR1 B3GALT1 PNPO AUP1 WDR18 RAB42 DBI ITM2B SULT1C2 TRIM25 ECPAS RPL41 CRCP IWS1 ZNF25 IRX5 RBL1 TBCEL NT5C2 MPPED2 RAP1A UBE4B DNAJA3 MRPL43 SLC35A3 VCP MARS2 USP3 EIF3I PTDSS1 CCDC186 SNRPD3 FBN2 SH3BP4 HASPIN IRF2BP2 UNC13A
Column: LSA-2019-00332_Table_S3_Table_14.xls-kalirin-GEF1-_RAC1-inh_DEGs-kalirin-GEF1_inhibitor_1_ITX3_10_uM

Genes (352): RFXAP BICD2 DBNL SNTB1 GLIPR1 SLC4A1AP OSBPL11 DBI NNT PAFAH1B1 LRRC2 ZNF333 TIMM17A MRPL33 CSNK1E BTF3 LIPT1 NSUN2 JMJD6 PTRH2 CACHD1 KIF18B ALKBH1 SIAH1 CDK5RAP1 SSH1 AARS1 CHCHD4 MARS2 PABIR1 CIPC ITPKB RSU1 UVRAG CYB5R5 SLC39A11 SLC52A2 FGF14 NET1 LEPROT PIGB RCCD1 MPDZ TRO UBL5 IFT52 RBM15B RSL24D1 LIFR VIP C12orf75 ZBBX ZMYM2 SLC7A6 APH1B TRAF6 ANKRD36C LCMT2 ARHGEF10 CYREN PLIN2 LSM6 TPST1 NCAPD3 PLSCR1 KLHL13 UNC13C APEX1 C15orf61 SLC3A1 STK35 ITM2B S100PBP PLCB1 DHCR24 WDSUB1 NDUFV2 TRIM25 UBN1 FASTKD5 TRPC1 CHCHD3 CNTROB PPM1F ZDHHC6 ST8SIA4 PAQR5 AKAP9 CERK NIP7 MAPK14 RCOR3 MMUT TRMT6 MBLAC2 KIF6 SLCO5A1 C3orf80 NME5 MRPS22 IFT38 HYLS1 RCC1L NFYA KDSR YIPF6 CEP85L NECAP1 STXBP5L RETREG1 ETV1 LRP8 IMP4 SLC20A1 LAMTOR5 SRSF4 MKRN1 PAN3 SUSD1 TAF11 SNX9 HNRNPA1L3 TMEM138 MAK RNFT2 RBBP6 SCML2 STK25 C2CD2 PPIB KLHL7 EHMT1 SESN3 IFTAP RNF25 ADNP2 DEDD RRAS2 USP36 SH3BP4 TADA1 NDFIP1 ICA1L HPCAL1 FBLL1 POLR3K MRM3 DOCK5 CYLD PEX6 ZNF516 SLC8A1 CPE CENPW SNX17 SEC63 PDCL EARS2 CHGA ZNF445 PLGLB2 APOO CAMSAP2 LNPEP MXD1 PCCA IFI44 CDKN2C RAB9B HECA EIF4E3 JMY ANOS1 ADAMTS9 ANKRD40 PTEN STAMBPL1 SH3GL3 ZFHX4 ARL6IP6 AKAP17A ERCC5 STIP1 SKIC8 FST GNA12 HAND1 CCDC68 TOMM7 FUT8 TLN2 WDR48 SEC22B PTP4A1 LRRN3 MGMT USP53 ZKSCAN7 PPME1 POLD3 FAM76B ZNF44 TBC1D1 NCOA3 PSME1 SLC25A4 COX16 POLH DOK6 RNF112 SIK2 HSPA8 SETMAR DDHD2 HNRNPL RGS5 ZNF585A RPAP1 MAP4K4 EPM2AIP1 SPRING1 PARP11 FNIP2 LZTFL1 FHL1 ZNF160 LRCH2 DST FAM78B DDHD1 ZNF572 RIMBP2 STRBP IFFO2 TMEM183A TFB1M RPLP1 PCF11 UNC80 NDUFA1 EBF1 LRRC37A COA7 MRPS5 UXS1 ANKS1A ZBED4 GPR75 LYSMD1 CMPK2 TMED8 WSB2 RBIS ENDOD1 AGAP1 ITGB1BP1 SPEF2 TIMM8A RTTN KCTD1 EMC4 SLIT2 SIX4 MBOAT1 MAPK9 UNC13A LSM11 ZNF382 NDUFC1 AKAP11 TMSB4X ZNF555 WWC1 DPH6 ESYT2 SLC25A5 DOP1A TAP2 DDA1 BEND6 RPS3 RAB3B SERINC3 TENM3 CCDC174 SCUBE1 WDR20 TSPAN2 PGM2 SPARCL1 NCOR1 AKAP10 SPG11 AGAP6 SQLE MAFG CCDC25 PRICKLE1 SDIM1 GNG4 WDR76 MECP2 DCTN3 QTMAN ARL17A ORMDL2 CYP2U1 MRPL4 IGF2BP3 LRP12 GRID1 FAM120B CCDC82 OGA SNRPC CLIC2 TBL2 FOXK1 ST6GALNAC5 CCSER1 JPT1 RPA1 DCAF5 FDFT1 DDX55 SLC36A1 SRSF8 TAPT1 ARPC4 DNAJC3 BBS2 ZWINT COL25A1 CCDC136 AFG2A SLK MAGI1 NDNF HFM1 MRPS15 MRPL35 MAP1LC3B FAR2 RNF152 ZSCAN23 ULK2 SP1 PRAG1 CHMP3 URB2 FKBP9 ALDH1B1
Column: LSA-2019-00332_Table_S3_Table_14.xls-kalirin-GEF1-_RAC1-inh_DEGs-kalirin-GEF1_inhibitor_2_NPPD_4_uM

Genes (505): SLC25A26 DOCK10 NEGR1 PHEX DIS3 SLC26A7 RSPH4A ARPC5L CBL PCDHGB2 HOXC8 ADIPOR1 ENDOU PMS2 PSME4 CDKN2C STAU1 NOL4L CHSY3 YWHAE CDK2 PHLPP1 DRAM1 SPART RNF145 PARP8 YBEY ADRA2A ADM SETD2 FCF1 TUBGCP5 PTPRE TRPC5 LCMT2 KIAA1191 ARL1 SPATA31H1 NR4A3 KIF6 CDRT4 PHF11 HNRNPC SLITRK6 DCAF12 SEPHS2 RPL36AL GNPDA1 HLF CNMD CENATAC HSPBAP1 RBM11 PCGF3 GATA2 FMO5 NFYA MPP4 PTPN1 MINAR1 IL18 KLRB1 SOX9 SOX7 RPA2 ACBD7 ZNF398 SUPT16H ARID2 PER2 NEK11 FOXN3 MAPRE2 PPARGC1B RBBP4 EIF2AK3 WDR49 ZC2HC1B LRP1B CYP51A1 PRKCE POU3F1 OGFOD1 ENTPD7 CENPW PRKAR2A ZNF629 CBX5 NPTX2 CNTNAP3 RUNX1 ERVK3-1 SLC25A4 GPC4 POLN AKIRIN2 HEATR4 TMEM45B OIP5 BMP2 GAPVD1 CALU ADAMTS2 PPP3R1 ADHFE1 ZNF763 TAF11 MIPEP PEG3 ZNF474 MATN2 TTC23L DFFB CAPN14 DPH3 RGCC SLITRK5 LRRC69 MRPL44 NUCLEOLIN NETO1 SNRPA1 HSPA5 ELOA KLHL26 FST CD9 HK2 TRIM4 KCNH8 BIRC6 TRAF5 PPTC7 RETREG1 EIF3A SCN3B ZC3H7A ENKUR RNF150 STK4 PCDHGA10 FAT3 DCAF4L1 TPM4 SLC38A4 ZNF490 SMC1B PABPC1 KIAA1217 KCNMA1 MOB3B PAN3 CLTC DFFA TRIB1 HUS1 PRKX GPNMB CDIN1 DDI2 TRIT1 SCUBE1 SLC6A9 PTPRJ IL11 SMAGP SRP72 DHX57 JPH1 ACOX2 RMND5A MYORG SLC9B2 GAB3 SYPL2 ZNF350 REV1 SCIMP NAAA FBXL16 AGTR1 GASK1A AFAP1L1 RAC1 PDLIM4 RSAD2 TSHZ2 CUX2 TMEM200A AQP3 SERPINE3 DDX1 ZBTB4 AHDC1 DUSP22 AIDA RFLNB GLUL UNC5C USP7 CBLN1 KLHDC9 TSHZ1 IFIT2 ABCG2 YWHAB ZNF710 ZNF354C GNL2 TAB2 NKRF HS3ST3B1 NFIL3 TMEM177 MTFMT ZNF599 USP27X IRX5 ACTRT3 C2orf15 TOP1 CFAP126 FOXP1 FAM3A TIAM2 ATXN7L3B ANKS1B INTS14 GYG1 CUL2 CXXC5 PTCHD1 ZCCHC24 NRBF2 SARAF MED1 CORO2B TAF7L RCCD1 HS3ST3A1 MRPS6 PIK3R4 COPS2 MTTP FKBP5 PLS3 DIXDC1 PBX2 OPN1SW ADGRL2 MLLT10 INTS12 RAB7A SMARCC1 PRKDC MYH10 PDE10A PDZRN3 NEUROG2 ZNF185 C1QTNF2 KCNN3 TSPAN31 SDC1 UBR5 H1-0 RPRD1B LRIT3 NTPCR PTPRD POLR2H COLEC12 KCNMB2 CHMP5 FRRS1 RNF169 SMAD3 GABRA1 CSF1 CHCHD4 NUP160 PTPN11 CRABP1 RPGRIP1 HNRNPM ELL2 MYO5B KDM3A GPR83 ABITRAM SPIRE2 CCDC157 PLD1 CACNB2 NKX3-1 SKIDA1 TRIP12 LRRFIP1 PRRC2C PCYOX1L SERTAD2 DLX3 PDCL3 TAP2 FBXO36 UNG PRSS37 MMP2 ENTPD1 DDX21 GLIS3 ADK NAP1L4 KRT10 AK2 TBX20 SYT17 PDCD1LG2 MIA2 GABRB3 ANKRD40 SPATA13 PAX6 EEF1AKMT3 HTR7 TMED6 TARDBP PALM3 CHPF GIPR UGDH TBL2 PTBP2 DHODH MCL1 ANKRD27 M1AP HNRNPH3 TRIM44 TUSC3 DERL1 TMC5 KAT6A CDH11 ETS1 SLC26A3 DMRTA1 CNTN1 NUP153 MRPL16 MBOAT1 CLDN18 LRRC42 ARRDC4 MAN2B2 ZNF844 RTN4IP1 TMEM107 LDAF1 MPDZ DZANK1 TXLNG PLGLB1 ALK PID1 ADNP2 CTNNA2 MRFAP1 SRSF6 PPHLN1 MAPRE1 BACE2 C3orf49 PSMD11 PLAC8L1 CDKL1 MAP7D2 LATS2 LNP1 MRPS24 DNAAF4 GABRQ MSL2 AIG1 YWHAZ TMPRSS12 SETD3 WDPCP MTRR DYNLL1 ABT1 STX18 HSD17B6 GPR87 SLC25A30 CMPK2 EBF1 SBNO1 RGPD5 PPP2CA ATMIN TAS2R42 SIAH1 ZNF383 RPIA KICS2 CMBL PCNX1 BHMT DDX10 HMGXB4 KIAA2013 H3-3A DNAJC30 MAT2A RCOR1 ILF3 TENM3 FAT2 MIP SLC31A1 MICAL2 CDC16 RAB3B LDLRAD3 ZNF395 USP28 MEMO1 CDH6 ERICH6B ZBED3 AKAP17A MECOM CTCF METTL26 TMEM53 FAM168B SIRAL1 ZNRF1 EIF5B FAAP20 CDHR3 SLC30A1 ZNHIT3 EHMT1 ZNF408 SLC41A1 PROSER1 ZFP36L2 NFKBIB DECR1 PSMA7 MNT RBM44 CCDC47 KPNB1 VKORC1L1 RNF115 QDPR NGRN MSH6 CD226 WASHC5 PAWR CPPED1 SAMD12 ANP32A RALGAPB GARIN6 ARHGEF6 EFHD1 MCUR1 WWTR1 S1PR3 CHSY1 CORO1C DPYSL3 VIRMA TERF2 MCFD2 PPP3R2 GNB1 LDHA ACADL KPNA1 COL25A1 NCBP2AS2 NRDC ANKUB1 THY1 HIVEP1 MRPL48 SALL1 TUG1 KCNV2 NET1 TTL PRR11 JCAD ZNF365 TUBA1C NID1 BTBD7 TRHR TRNP1
Column: LSA-2019-00332_Table_S3_Table_14.xls-kalirin-GEF1-_RAC1-inh_DEGs-RAC1_inhibitor_NSC23766_5_uM

Genes (5): SLC25A4 SIAH1 SCUBE1 MPDZ KIF6
Column: LSA-2019-00332_Table_S3_Table_14.xls-kalirin-GEF1-_RAC1-inh_overlaps-p-value_cutoff_0_12

Genes (17): TAPT1 DDHD2 ETV1 SCUBE1 IFFO2 MGMT NNT POLH COL25A1 KIF6 MPDZ ZNF572 RCCD1 SIAH1 CHCHD3 ARPC4 TFB1M
Column: LSA-2019-00332_Table_S3_Table_14.xls-kalirin-GEF1-_RAC1-inh_overlaps-Unnamed_1

Genes (9): ENTPD7 SIAH1 SLC25A4 KIF6 MCFD2 MPDZ PTPRD HK2 SCUBE1
Column: LSA-2019-00332_Table_S3_Table_14.xls-kalirin-GEF1-_RAC1-inh_overlaps-Unnamed_2

Genes (7): SCUBE1 SIAH1 MPDZ SLC25A4 EHMT1 KIF6 ADNP2
Column: LSA-2019-00332_Table_S3_Table_14.xls-kalirin-GEF1-_RAC1-inh_overlaps-Unnamed_3

Genes (47): EMC4 HSPA8 URB2 FHL1 SNRPC ANKRD36C MPDZ KIF6 SESN3 ARPC4 ORMDL2 ZNF516 EARS2 ALKBH1 RCCD1 SIAH1 SCUBE1 TAPT1 POLR3K USP53 HECA STXBP5L QTMAN FUT8 ZNF572 NNT MGMT DHCR24 APEX1 IFFO2 MMUT POLH COL25A1 STK25 ITM2B ETV1 DDHD2 KLHL7 DDX55 CYLD WDR76 DST MRPS15 TFB1M CHCHD3 UNC80 TRIM25
Column: LSA-2019-00332_Table_S3_Table_14.xls-kalirin-GEF1-_RAC1-inh_overlaps-Unnamed_4

Paper: PMC8017594
